Source: Rummagene, which extracts columns of genes from supplementary tables. Genes are given as human symbols even where the study used another organism, and not in the table's order.

Genes (9): CD36 ACOX1 PNPLA2 ACSL1 SLC27A6 GAPDH LPL LIPE SCD
Column: pone.0142809.s003.xlsx-supplementary_data3-Gene
Caption: The primers **S3 Table**  Primers used relative mRNA expression in RT-qPCR assay.Genes were clustered based on main functions relative to milk fat synthesis. GMECs were transfected with miR-130b mimic or inhibitor for 48h, the mRNA expression of ACSL,CPT, ACOX1, HSL, ATGL, SCD, DGAT1, LPL, CD36, SLA27A6, SREBP1 and PPARγ were quantified by RT-qPCR.(XLSX)  Click here for additional data file

Paper: PMC4651502
